Paper: PMC13753268
Gene lists read by software from the paper's tables and supplementary files (Rummagene). Names were converted to human gene symbols, whatever the organism studied; row order is not kept.

Column: v1.xml-Table_2-Proteins
Genes (10): NFATC1 RHOC PIK3AP1 FKBP5 CHMP1A ANXA11 TRAF2 SERPINB9 IKBKG WWP2

Column: 12951_2026_4952_MOESM1_ESM.pdf-2-CXCL11
Genes (18): IMPA1 IL17C DNMBP CXCL10 WASF3 TRIM5 AKT1S1 PRKAB1 ARHGEF12 IGFBP4 VSIG4 CCN2 TBC1D5 WWP2 BSG PTEN NUB1 IKBKG
